Gene lists read by software from the paper's tables and supplementary files (Rummagene). Names were converted to human gene symbols, whatever the organism studied; row order is not kept.

Genes (23): PVR, FLRT2, MDGA1, SMPD1, CNTN5, NAAA, MSR1, GDNF, DRAXIN, TMPRSS5, VWC2, KYNU, CTSC, SCARF2, CTSS, MATN3, CD38, LXN, CPA2, CD200R1, CLEC10A, CDH6, GPC5
Column: 41467_2019_11177_MOESM13_ESM.xlsx-Supplementary_Table_1-Unnamed_1; 41467_2019_11177_MOESM2_ESM.xlsx-Sheet1-Unnamed_1
Caption: of pre-adjusted protein levels with biological and technical covariates are presented in Supplementary Data **12**  Supplementary Dataset 12

Genes (25): CD300LF, GDNF, ULBP2, CDH6, SCARF2, LXN, MDGA1, VWC2, ASAH2, GPC5, KYNU, FRZB, CTSC, FLRT2, PVR, CTSS, CLEC10A, TMPRSS5, CNTN5, CD200R1, CPA2, DRAXIN, NAAA, CD300C, MATN3
Column: 41467_2019_11177_MOESM13_ESM.xlsx-Supplementary_Table_2-Unnamed_1; 41467_2019_11177_MOESM13_ESM.xlsx-Supplementary_Table_12-Unnamed_1; 41467_2019_11177_MOESM3_ESM.xlsx-Sheet1-Unnamed_1; 41467_2019_11177_MOESM9_ESM.xlsx-Sheet1-Unnamed_1
Caption: of pre-adjusted protein levels with biological and technical covariates are presented in Supplementary Data **12**  Supplementary Dataset 12

Genes (33): PVR, CD300C, CTSS, CNTN5, CTSC, CD300LF, CD200R1, CPA2, GPC5, LGALS8, CLEC10A, NAAA, ADAM22, KYNU, FLRT2, MME, ASAH2, FRZB, GDNF, ADAM23, ULBP2, CDH6, DRAXIN, TMPRSS5, MATN3, SCARF2, LXN, VWC2, FCRL2, MDGA1, IL12B, SIGLEC9, LAIR2
Column: 41467_2019_11177_MOESM13_ESM.xlsx-Supplementary_Table_2-Unnamed_10; 41467_2019_11177_MOESM13_ESM.xlsx-Supplementary_Table_12-Unnamed_10; 41467_2019_11177_MOESM3_ESM.xlsx-Sheet1-Unnamed_10; 41467_2019_11177_MOESM9_ESM.xlsx-Sheet1-Unnamed_10
Caption: of pre-adjusted protein levels with biological and technical covariates are presented in Supplementary Data **12**  Supplementary Dataset 12

Genes (26): SDAD1, CD300LB, CLEC10A, SIGLEC9, ADAM23, KYNU, FRZB, SSMEM1, SETDB1, CNTN5, FCRL2, CTSC, ABCB1, GPC5, ASAH2, MDGA1, ZNF74, ZW10, HRG, ULBP2, ARNT, WDR35, CD200R1, LAIR2, FBXO44, VWC2
Column: 41467_2019_11177_MOESM13_ESM.xlsx-Supplementary_Table_2-Unnamed_20; 41467_2019_11177_MOESM13_ESM.xlsx-Supplementary_Table_12-Unnamed_19; 41467_2019_11177_MOESM3_ESM.xlsx-Sheet1-Unnamed_20; 41467_2019_11177_MOESM9_ESM.xlsx-Sheet1-Unnamed_19
Caption: of pre-adjusted protein levels with biological and technical covariates are presented in Supplementary Data **12**  Supplementary Dataset 12

Genes (29): CNTN5, SCARF2, CTSS, CLEC10A, SMPD1, NAAA, FLRT2, GDNF, MSR1, ULBP2, TMPRSS5, CTSC, CD200R1, VWC2, MDGA1, PVR, CD300LF, LAIR2, FRZB, CD38, GPC5, KYNU, CDH6, CD300C, MATN3, CPA2, DRAXIN, ASAH2, LXN
Column: 41467_2019_11177_MOESM13_ESM.xlsx-Supplementary_Table_3-Unnamed_1; 41467_2019_11177_MOESM13_ESM.xlsx-Supplementary_Table_13-Unnamed_1; 41467_2019_11177_MOESM10_ESM.xlsx-Sheet1-Unnamed_1; 41467_2019_11177_MOESM4_ESM.xlsx-Sheet1-Unnamed_1
Caption: of pre-adjusted protein levels with biological and technical covariates are presented in Supplementary Data **12**  Supplementary Dataset 12

Genes (30): MSR1, KYNU, FCRL2, FBXO44, CD200R1, CTSC, MDGA1, VWC2, SGMS1, FLRT2, ABCB1, CD38, SMPD1, LAIR2, TMPRSS5, SIGLEC9, SETDB1, LAPTM4A, ABO, NCKAP1, ADAM23, CD300A, CNTN5, SSMEM1, FRZB, GPC5, RAB37, CLEC10A, CD300LB, NAAA
Column: 41467_2019_11177_MOESM13_ESM.xlsx-Supplementary_Table_3-Unnamed_12; 41467_2019_11177_MOESM13_ESM.xlsx-Supplementary_Table_13-Unnamed_12; 41467_2019_11177_MOESM10_ESM.xlsx-Sheet1-Unnamed_12; 41467_2019_11177_MOESM4_ESM.xlsx-Sheet1-Unnamed_12
Caption: of pre-adjusted protein levels with biological and technical covariates are presented in Supplementary Data **12**  Supplementary Dataset 12

Genes (24): GPC5, CNTN5, TMPRSS5, ULBP2, ADAM22, FLRT2, CD300LF, CTSS, MDGA1, SCARF2, KYNU, CD200R1, CLEC10A, DRAXIN, NAAA, ASAH2, FRZB, LXN, CTSC, CDH6, CD300C, VWC2, MATN3, GDNF
Column: 41467_2019_11177_MOESM13_ESM.xlsx-Supplementary_Table_4-Unnamed_4
Caption: of pre-adjusted protein levels with biological and technical covariates are presented in Supplementary Data **12**  Supplementary Dataset 12

Genes (8): CTSC, MDGA1, CTSS, NAAA, DRAXIN, SIGLEC9, KYNU, CLEC10A
Column: 41467_2019_11177_MOESM13_ESM.xlsx-Supplementary_Table_5-Unnamed_1
Caption: of pre-adjusted protein levels with biological and technical covariates are presented in Supplementary Data **12**  Supplementary Dataset 12

Genes (12): CD300C, SIGLEC9, NAAA, CLEC10A, LAIR2, DRAXIN, CTSS, CTSC, KYNU, FCRL2, CD300LF, MDGA1
Column: 41467_2019_11177_MOESM13_ESM.xlsx-Supplementary_Table_5-Unnamed_2
Caption: of pre-adjusted protein levels with biological and technical covariates are presented in Supplementary Data **12**  Supplementary Dataset 12

Genes (14): MDGA1, AHRR, TENM4, MATN3, PARP9, ITIH4, IFI44L, TIRAP, SLC7A11, ASAH2, NTM, F2RL3, SMPD1, ITIH1
Column: 41467_2019_11177_MOESM13_ESM.xlsx-Supplementary_Table_6-Unnamed_5
Caption: of pre-adjusted protein levels with biological and technical covariates are presented in Supplementary Data **12**  Supplementary Dataset 12

Genes (7): MATN3, MDGA1, SLC7A11, F2RL3, IFI44L, VMP1, AHRR
Column: 41467_2019_11177_MOESM13_ESM.xlsx-Supplementary_Table_7-Unnamed_5
Caption: of pre-adjusted protein levels with biological and technical covariates are presented in Supplementary Data **12**  Supplementary Dataset 12

Paper: PMC6639385
